Paper: PMC13772917
Gene lists read by software from the paper's tables and supplementary files (Rummagene). Names were converted to human gene symbols, whatever the organism studied; row order is not kept.

Column: v1.xml-Table_1-Target
Genes (5): SQLE, NPC1L1, SCAP, MBTPS1, HMGCR
